Gene lists read by software from the paper's tables and supplementary files (Rummagene). Names were converted to human gene symbols, whatever the organism studied; row order is not kept.

Genes (12): NANOG, CDK2, E2F2, E2F1, TWIST1, E2F3, SOX2, GAPDH, SNAI2, ZEB1, SNAI1, CCNE1
Column: jmb-34-3-506.nxml-Table_1-Gene

Paper: PMC11016756
